Paper: PMC9686070
Gene lists read by software from the paper's tables and supplementary files (Rummagene). Names were converted to human gene symbols, whatever the organism studied; row order is not kept.

Column: 13048_2022_Article_1059.nxml--ID
Caption: The 74 cell state characteristic genes used to cluster patients in GSE**1**  The correlation coefficient and P-value of the 6-OMAGsTIMP3FBN1IGKCRARRES1RPL21UCHL1
Genes (5): FBN1, RARRES1, RPL21, TIMP3, UCHL1

Column: 13048_2022_1059_MOESM10_ESM.txt--Gene
Caption: were reconstructed with the monocle package and ordered based on 2492 marker genes of **1**  Additional file 10
Genes (290): A2M, ABI3BP, ACTA2, ADAM12, ADAMTS1, ADAMTS9, AEBP1, ANTXR1, APBB2, APOD, APP, ARHGDIB, ASPN, ASRGL1, ATP5MF, BANK1, BGN, BICC1, BIRC3, BNC2, BST2, BTG1, C12orf60, C1R, C1S, C1orf54, C3, C7, CALD1, CALU, CAV1, CAVIN1, CBR4, CCDC80, CCL2, CCL4, CCL5, CCN1, CCN2, CD2, CD24, CD3D, CD52, CD53, CD63, CD69, CD74, CD83, CD96, CDC42SE2, CDH11, CDK19, CDKN2A, CENPP, CFH, CFI, CLDN3, CLDN4, CLMP, CLU, COL10A1, COL11A1, COL12A1, COL14A1, COL16A1, COL1A1, COL1A2, COL3A1, COL4A1, COL4A2, COL5A1, COL5A2, COL6A1, COL6A2, COL6A3, COL8A1, COL9A3, COLEC12, CP, CPE, CPXM1, CRISPLD2, CST3, CTHRC1, CTSK, CXCL12, CXCL14, CXCR4, CYBRD1, CYC1, CYP1B1, CYRIB, DAB2, DCN, DDR2, DLC1, DLD, DOCK8, DPYSL3, DSP, EFEMP1, EGFL6, EGR1, ELF3, ELN, EMP1, ENAM, EPCAM, EPDR1, EPYC, ERRFI1, FAAH2, FAM114A1, FAM227B, FAP, FBLN1, FBN1, FBXL7, FCER1G, FGF7, FGFR1, FILIP1L, FLRT2, FMOD, FN1, FNBP1, FRZB, FSTL1, FYB1, GAS1, GEM, GFPT2, GJA1, GNG11, GOLIM4, GPC6, GPNMB, GPR183, GXYLT2, H2AZ1, HDLBP, HMGB2, HTRA1, ID1, ID3, IFI27, IGF1, IGFBP3, IGFBP4, IGFBP5, IGFBP7, IKZF3, IL1R1, IL6, IL7R, INHBA, ISLR, ITGA10, ITGB1, JCHAIN, KIF26B, KLF10, KRT7, LAMA2, LAMA4, LAMB1, LAPTM4A, LAPTM5, LCP1, LDB2, LGALS1, LHFPL6, LIMA1, LMNA, LOX, LSAMP, LUM, LY6E, MAP1B, MATN3, MEDAG, MFAP4, MFAP5, MGP, MMP11, MMP14, MMP2, MMP7, MRC2, MSRB3, MT2A, MUC1, MUC16, MXRA5, MYL9, MYLK, NALF1, NAV3, NCOR2, NEXN, NFATC2, NNMT, OGN, OLFML3, PALLD, PCED1B, PCOLCE, PDLIM3, PDLIM5, PDPN, PFN1, PHLDB2, PIEZO2, PLOD2, PLS3, PMP22, POSTN, PRELP, PRKG1, PRRX1, PRSS23, PTGIS, PTN, PTPRC, RARRES2, RBM47, RGS1, RGS16, RHEX, RHOH, RIPOR2, RNASET2, ROR2, RPL8, RPS3, S100A10, S100A14, SAMSN1, SCGB2A1, SEMA3C, SEPTIN11, SEPTIN6, SERPINE1, SERPINE2, SERPINF1, SERPING1, SERPINH1, SFRP2, SFRP4, SHC4, SKAP1, SLC25A5, SLIT2, SMAP2, SMOC2, SOCS3, SPARC, SPARCL1, SPATS2L, SPP1, SPRY1, SRFBP1, SRGN, STAMBPL1, SULF1, SULT1C4, TCF4, THBS1, THBS2, THY1, TIMP1, TIMP2, TIMP3, TNC, TNFAIP2, TNFAIP6, TPM1, TPM2, TSC22D1, TUBA1A, TYROBP, UBAC2, UBE2D2, UGT2B7, UQCRH, VAMP8, VCAN, VIM, WFDC2, ZFPM2

Column: 13048_2022_1059_MOESM13_ESM.txt--Gene
Caption: ovarian cancer omentum metastasis were reconstructed with the monocle package and ordered based on 2**4**  Additional file 13
Genes (268): A2M, ACTA2, ACTB, AEBP1, AIF1, AK2, AKAP13, ALDOA, ANKRD44, ANTXR1, APOE, ARHGDIB, ASRGL1, ATP5IF1, ATP5MC3, ATP5ME, ATP5MF, ATP5MJ, ATP5PF, BGN, BICC1, BNIP3, BST2, BTG1, BTNL9, C12orf60, C1R, C1S, C1orf54, C8orf33, CALD1, CAMK2D, CAVIN1, CCDC80, CCL5, CCN2, CCND2, CD2, CD24, CD44, CD52, CD69, CD83, CD9, CD96, CDH11, CDKN2A, CELF2, CENPF, CENPP, CFH, CHCHD10, CHI3L1, CKS2, CLDN3, CLDN4, CLDN7, CLNS1A, COL11A1, COL14A1, COL1A1, COL1A2, COL3A1, COL4A1, COL5A1, COL5A2, COL6A1, COL6A2, COL6A3, COL8A1, COX5B, COX6C, COX7B, COX8A, CP, CRISPLD2, CRYAB, CTHRC1, CTSK, CTSS, CXCL12, CXCL14, CYC1, DCN, DDX5, DEPTOR, DOCK10, DOCK8, DSP, ECHS1, EGFL6, EGR1, EHF, ELF3, ELL2, EMP1, ENAM, ENO1, EPCAM, EPDR1, EPSTI1, ERCC1, ESR1, EYA2, FAAH2, FAM162A, FAP, FBN1, FDFT1, FMOD, FN1, FOLR1, FOS, FOSB, FSTL1, FYB1, GEM, GLRX, GPC6, GPNMB, GRINA, GSTP1, H2AZ1, HSPB1, HSPE1, HTRA1, ID2, ID3, IFI27, IGFBP7, IL7R, INF2, INHBA, ISLR, ITGB1, JCHAIN, KLK7, KRT18, KRT19, KRT7, KRTCAP3, LAMA4, LAMB1, LAPTM4B, LAPTM5, LCP1, LHFPL6, LIMA1, LSM4, LUM, LY6E, MAF, MAL, MAL2, MARCKS, MEF2C, MEIS1, MGP, MMP2, MMP7, MRPL13, MT1G, MUC1, MUC16, NDRG1, NDUFA1, NDUFB2, NDUFB9, NDUFC2, NDUFS5, NF1, NFATC2, NFKBIA, NFKBIZ, NNMT, NPAS3, NR4A2, NR4A3, PALLD, PAX8, PCOLCE, PDE4B, PDLIM3, PKHD1L1, PMP22, PNOC, POSTN, PPP1R16A, PRELP, PRKCI, PRKG1, PRRX1, PSAP, PTGIS, PTN, PTPRC, PTTG1, PUF60, RAB31, RAD21, RARRES2, RGCC, RGS1, RGS16, RGS2, RHEX, RHOBTB3, RPL21, RPL8, RPS3, S100A13, S100A14, S100A6, SAMSN1, SCGB2A1, SEM1, SEPTIN7, SERPINE1, SERPINF1, SERPING1, SFRP2, SFRP4, SGK1, SHC4, SIK3, SINHCAF, SLC25A5, SLC2A3, SLC34A2, SLC39A4, SLPI, SPARC, SPARCL1, SPINT2, SQLE, SRGN, SSBP1, TACSTD2, TCF4, TCIM, THBS1, THBS2, TIMP2, TIMP3, TNFAIP2, TNFAIP3, TNFSF10, TNNT1, TPI1, TPM1, TPRG1, TSTD1, TYROBP, UBE2D2, UCHL1, UGT2B7, UQCRFS1, UQCRH, UQCRQ, URI1, USP53, VCAN, VIM, VPS28, WFDC2, ZEB1, ZEB2, ZNF331

Column: 13048_2022_1059_MOESM12_ESM.txt--Gene
Caption: cell clusters, state estimation and pseudotime analysis of single cells are shown in Fig. **3**  Additional file 12
Genes (86): A2M, ACTB, AEBP1, B2M, BEX1, BEX2, BGN, BST2, C12orf60, C1R, C1S, CCDC80, CCN1, CD52, CD74, CFH, CLDN16, COL1A1, COL1A2, COL3A1, COL5A2, COL6A1, COL6A3, CRISPLD2, CST3, CTHRC1, CTSK, CTSS, CXCR4, DBI, DCN, DUSP1, EPDR1, ESR1, FBLN1, FN1, FTL, GPNMB, IFI16, IFI27, IFI6, ISG15, ISLR, ITGB1, JUNB, LCP1, LGALS1, LIMA1, LUM, LY6E, MECOM, MGP, MT1E, MT1X, MT2A, NAMPT, NNMT, NPAS3, PCOLCE, PDLIM3, PFN1, PRRX1, PTN, PTPRC, RGS1, RGS2, RPL8, SERPINE1, SLC2A3, SPARC, SPARCL1, SRGN, STK17B, TCF7L2, THBS1, THBS2, TIMP1, TIMP2, TIMP3, TMSB4X, TSC22D3, TXNIP, UBE2D2, VCAN, WFDC2, ZFP36

Column: 13048_2022_1059_MOESM11_ESM.txt--Gene
Caption: ovarian cancer omentum metastasis were reconstructed with the monocle package and ordered based on **2**  Additional file 11
Genes (191): ABLIM1, ACTA2, ACTB, ADGRA3, ADGRL2, ADGRL3, AEBP1, AFDN, ANKS1B, ANXA3, AOPEP, ARHGDIB, ATP6V1H, AUTS2, B2M, BCAM, BEX1, BEX2, BGN, BICD1, BIRC3, BMP7, BST2, C12orf60, C1R, C1S, C3, CCDC170, CCDC80, CCL5, CD44, CD52, CD69, CD74, CDH1, CEMIP, CFH, CHD7, CHODL, CLDN4, COL14A1, COL1A1, COL1A2, COL3A1, COL5A2, COL6A1, COL6A3, COPG2, CPNE4, CRISPLD2, CRTAC1, CST3, CTHRC1, CTSK, CTSS, CXCR4, DACH1, DAPL1, DBI, DCDC2, DCN, DLGAP1, DNAH14, DPH6, EIF1, EMX2, ENAM, EPHA6, EPSTI1, ERBB4, ESR1, EYA4, FANCC, FBLN1, FGD4, FGF13, FGFR2, FN1, FTL, FYB1, GALNT17, GNGT1, GPC6, GPHN, GPNMB, HMGA2, HSP90AA1, IFI16, IFI27, IFI6, IGF2BP2, IGF2R, IL1RAPL2, ISG15, ISLR, ITPKC, JCHAIN, JUNB, KCNQ1, KIAA1217, KRT18, KRT8, LAMA3, LAMC2, LAPTM5, LGALS1, LGR5, LUM, LY6E, MACROD2, MAGI1, MAML2, MAML3, MECOM, MEF2C, MGP, MSLN, MT1E, MT1X, MT2A, NAALADL2, NAMPT, NNMT, NPAS3, NR4A2, OAZ1, PARD3, PAX8, PBX1, PCGF3, PCMTD1, PCOLCE, PDE4D, PDLIM3, PFN1, PIP5K1A, PLEKHG4B, PODXL, POSTN, PRRX1, PTPN14, PTPRC, RARRES1, RASGEF1B, RBP1, RERE, RGS1, RGS2, RHPN2, RIC3, RORA, RPL8, RPS15, SAT1, SERPINE1, SFRP2, SGK1, SH3BGRL3, SHROOM3, SLC19A1, SLC2A3, SOX6, SPARC, SPARCL1, SPIDR, SPINK5, SRGAP3, SRGN, STON2, TCEAL2, TCF7L2, THBS2, THSD4, TIMP1, TJP1, TMSB4X, TNNT1, TSC22D3, TXNIP, UBE2D2, UBE2H, VCAN, VIM, WDR11, WFDC2, WT1, WWOX, XKR4, XPR1, YAP1, ZEB2

Column: 13048_2022_1059_MOESM14_ESM.txt--Gene
Caption: epithelial cells (cancer cells), epithelial cells (CSCs), MSCs and neuroepithelial cells; while in state **5**  Additional file 14
Genes (418): ABI3BP, ACAP1, ACTA2, ACTB, ADAMTS1, ADGRE5, AEBP1, AFF3, AIF1, ALOX5AP, ANKRD44, ANTXR1, ANXA2, AOAH, APBB1IP, APBB2, APOC1, APP, AREG, ARHGAP15, ARHGAP25, ARHGAP30, ARHGDIB, B2M, BANK1, BATF, BCL2A1, BEX3, BGN, BICC1, BIN2, BIRC3, BTG1, C12orf60, C1QA, C1QB, C1QC, C1R, C1S, C1orf162, C3, CALD1, CALU, CAV1, CAVIN1, CCDC80, CCL3L3, CCL4, CCL4L2, CCL5, CCN1, CCN2, CCSER1, CD14, CD163, CD2, CD24, CD247, CD37, CD38, CD3D, CD3E, CD3G, CD44, CD48, CD52, CD53, CD63, CD69, CD74, CD83, CD84, CD86, CD9, CD96, CDC42BPA, CDC42SE2, CDH11, CDKN2A, CELF2, CENPP, CFH, CFI, CHI3L1, CLDN3, CLDN4, CLEC2D, CLU, CNN3, CNTRL, COL11A1, COL12A1, COL14A1, COL1A1, COL1A2, COL3A1, COL4A1, COL4A2, COL5A1, COL5A2, COL6A1, COL6A2, COL6A3, COL8A1, CORO1A, COTL1, COXFA4L3, CP, CPE, CPXM1, CRABP2, CREM, CRIP2, CRISPLD2, CRYAB, CTHRC1, CTSK, CTSS, CTTN, CXCL12, CXCL13, CXCL14, CXCR4, CYBB, CYC1, CYTH1, CYTIP, DCN, DDR2, DLD, DMKN, DOCK10, DOCK2, DOCK8, DPYSL3, DSP, DSTN, EGFL6, EGR1, ELF1, ELF3, EMB, EMP1, EMX2, ENAH, ENAM, EPCAM, EPDR1, ERRFI1, ESR1, ETS1, EVI2B, EVL, FAP, FBLN1, FBN1, FCER1G, FCGR3A, FCHSD2, FGFR1, FMOD, FN1, FNBP1, FRZB, FSTL1, FYB1, FYN, GBP5, GIMAP4, GIMAP7, GMFG, GNGT1, GPC6, GPR183, GPRIN3, GRB2, GXYLT2, GZMA, HCLS1, HCST, HES1, HMGB2, HSPB1, HTRA1, ID1, ID2, IFI27, IFITM3, IGF2, IGF2BP2, IGFBP3, IGFBP5, IGFBP7, IKZF1, IKZF3, IL10RA, IL1R1, IL2RG, IL32, IL7R, INHBA, INPP5D, IQGAP2, IRAG2, ISG20, ISLR, ITGA4, ITGAL, ITGAX, ITGB2, ITM2A, JAK3, JCHAIN, KAZN, KCNQ1, KIAA1217, KIF26B, KLF10, KRT18, KRT19, KRT8, LAMA4, LAMB1, LAMC1, LAPTM4A, LAPTM4B, LAPTM5, LCP1, LCP2, LGALS1, LGALS3BP, LIMA1, LMNA, LST1, LTB, LUM, LYN, LYST, LYZ, MAP1B, MARCHF1, MBNL1, MDK, MECOM, MEF2C, MEIS1, MFAP4, MGP, MGST1, MGST3, MLF1, MMP2, MNDA, MS4A1, MS4A6A, MSLN, MSR1, MT1E, MT2A, MUC1, MYH10, MYL9, MYO10, MYO1F, MYOF, MZB1, NAALADL2, NCKAP1L, NCOR2, NF1, NFIA, NFIB, NFIX, NFKBIA, NKG7, NNMT, NPAS3, NR4A2, NUPR1, OLR1, PALLD, PARD3, PAX8, PBX1, PCED1B, PCOLCE, PCP4, PDE3B, PDE4B, PDLIM3, PFN1, PIM2, PLAC8, PLAUR, PLCB1, PLEK, PLOD2, POSTN, POU2F2, PPFIBP1, PPP2R5C, PRDM1, PRELP, PRKCB, PRKCI, PRKG1, PRRX1, PRSS23, PTGDS, PTGIS, PTN, PTPN14, PTPN22, PTPRC, PTPRG, PYHIN1, RAC2, RAPGEF1, RARRES1, RARRES2, RBP1, RCSD1, REL, RGS1, RGS2, RHEX, RHOH, RILPL2, RIPOR2, RND3, RPL8, S100A13, S100A6, SAMSN1, SARAF, SAT1, SCGB2A1, SEL1L3, SELL, SEMA3C, SEPTIN6, SERPINB9, SERPINE1, SERPINE2, SERPING1, SERPINH1, SFRP2, SFRP4, SGK1, SH3BGRL3, SH3KBP1, SKAP1, SLA, SLAMF7, SLFN12L, SLPI, SMAP2, SMARCA1, SOX4, SP110, SP140, SPARC, SPARCL1, SPINT2, SPON1, SPP1, SPRY1, SRGN, ST6GAL1, ST8SIA4, STAT4, STK17A, STK17B, STK4, SULF1, SYTL3, TAOK3, TCEAL4, TCEAL9, TCF7L2, TCIM, TENT5C, TEX14, THBS1, THBS2, THSD4, THY1, TIGIT, TIMP1, TIMP2, TIMP3, TM4SF1, TMSB4X, TNFAIP3, TNFAIP8, TNFRSF13C, TNFRSF1B, TPM1, TPM2, TRAF1, TSC22D1, TSC22D3, TXNIP, TYMP, TYROBP, UACA, UBAC2, UBXN11, UCHL1, UGT2B7, VCAN, VCL, WFDC2, WIPF1, WT1, WWTR1, YAP1, ZNF331
